Source: Rummagene, which extracts columns of genes from supplementary tables. Genes are given as human symbols even where the study used another organism, and not in the table's order.

Genes (10): GEN1, BARD1, ATR, ATM, CHEK2, PMS2, BRCA1, NBN, PALB2, BRIP1
Column: BCO2-6-e70077.nxml-TABLE_1-Gene

Paper: PMC12464091
